Gene lists read by software from the paper's tables and supplementary files (Rummagene). Names were converted to human gene symbols, whatever the organism studied; row order is not kept.

Genes (28): CKLF, NUP85, NR4A2, LAMA5, PRKDC, MYH10, APOE, SEMA3F, WASF2, ETV4, PLAT, ROBO3, PALM, SCG2, BBS2, ACTG1, TWIST1, LYN, LAMA4, CDKN1B, IL6, PTGS2, CXCL8, COL18A1, LAMA1, SMAD3, NDE1, BTG1
Column: 1471-2091-15-17.nxml--Gene_symbol
Caption: IMR90 RSH cells and IMR90 hTERT cells. There were a total of 62 and **1**  Changes in migration-related genes in both IMR90 RSH and IMR90 hTERT cellsIMR90 RSH vs controlIL6APOECOX-2LAMA5IL8BTG1SCG2ETV4CKLFCOL18A1LAMA1LAMA4MYH10BBS2WASF2TWIST1NR4A2SMAD3PLATSEMA3FNUP85PALMROBO3NDE1CDKN1BLYNPRKDCACTG1

Paper: PMC4126993
